Paper: PMC12503826
Source: Rummagene, which extracts columns of genes from supplementary tables. Genes are given as human symbols even where the study used another organism, and not in the table's order.

Column: v1.xml-Table_2-Changes_in_birth_weight_SDS_and_circulating_proteins; v1.xml-Table_3-Protein
Genes (5): IGFBP1 KITLG LEP PI3 PON3

Column: Supplementary_material-Suppl.1-s1.xlsx-Blad1-GeneName
Genes (158): ACE2 ADAMTS13 ADM AGRP ALCAM AMBP ANGPT1 ANPEP AXL AZU1 BMP6 BOC CA5A CASP3 CCL15 CCL16 CCL17 CCL2 CCL24 CCL3 CD163 CD4 CD40LG CD84 CD93 CDH5 CEACAM8 CHI3L1 CHIT1 CNTN1 COL1A1 CPA1 CPB1 CSTB CTRC CTSD CTSL CTSZ CXCL1 CXCL16 DCN DECR1 DKK1 DLK1 EGFR EPCAM EPHB4 F11R FABP2 FABP4 FAS FGF21 FGF23 GDF15 GDF2 GLO1 GP6 GRN HAO1 HAVCR1 HBEGF HSPG2 ICAM2 IDUA IGFBP1 IGFBP2 IGFBP7 IKBKG IL16 IL17D IL17RA IL18 IL18BP IL27 IL2RA IL36R IL4R IL6 IL6R ITGB1BP2 ITGB2 KITLG KLK6 LEP LGALS3 LGALS4 LPL LTBR MARCO MB MEPE MERTK MMP12 MMP2 MMP3 MMP7 MMP9 MPO NOTCH3 NPPB OLR1 PAPPA PARP1 PCSK9 PDCD1LG2 PECAM1 PGF PGLYRP1 PI3 PIGR PLAT PLAUR PON3 PRELP PRSS27 PRSS8 PRTN3 PTX3 RARRES2 REN RETN SCGB3A2 SELE SELP SELPLG SERPINA12 SIRPA SLAMF7 SOD2 SORT1 SPON1 SPON2 SPP1 SRC STK4 TEK TF TFF3 TFPI TGM2 THBS2 THPO TIMP4 TNFRSF10A TNFRSF10B TNFRSF10C TNFRSF11A TNFRSF11B TNFRSF13B TNFRSF14 TNFRSF1A TNFRSF1B TNFSF13B TREML2 VEGFD VSIG2 VWF XCL1
